Paper: PMC7300082 (part 3 of 3)
Source: Rummagene, which extracts columns of genes from supplementary tables. Genes are given as human symbols even where the study used another organism, and not in the table's order.

Column: 41598_2020_66556_MOESM11_ESM.xlsx-Supplementary_Table_10-NINJ1
Caption: Supplementary Table 10
Genes (35): NEUROD1, ETS2, FYN, MYL9, PDHX, OR13F1, MGLL, IGSF1, ACSL4, PSMC4, MAP4K1, GBP6, OR1D5, CDKN1B, KRT31, NSDHL, MYC, TG, EIF4E, CFD, PIGQ, BLVRB, CDK1, MYH11, BTG1, BCAM, VDR, ERO1A, ATRX, LAMA4, STRBP, RGS16, FURIN, EPB41L3, GSTM1

Column: 41598_2020_66556_MOESM11_ESM.xlsx-Supplementary_Table_10-ZBTB10
Caption: Supplementary Table 10
Genes (36): AGPAT3, BRS3, CCL19, KLF3, SGCE, PPP4R3C, CTH, TK2, SLC6A8, PTPRJ, RELN, SERPINB6, ADCYAP1, FBLN5, MYH9, DCT, LIG3, GSR, ELP1, ACSS1, SLAMF1, FMO1, NEUROG1, ODC1, RARS1, LCP2, TCF19, JAK2, CISH, RAB3GAP1, MFN2, OR13C3, NPC1, OTUD6A, EPHA8, HPRT1

Column: 41598_2020_66556_MOESM11_ESM.xlsx-Supplementary_Table_10-PPAP2B
Caption: Supplementary Table 10
Genes (36): AIFM1, ZP2, TNFSF11, NHLH2, CASP6, NUDT11, CSTF3, ALOX15, LEFTY2, PSME3, IGF1, GLA, GNAI1, DCAF8L1, EPB41, FARP1, WWP1, KCNN4, RAD1, EPHB1, TKTL1, USP1, NUP50, BGN, PSMB10, SLC16A3, CDC6, LCK, OR6A2, ENO3, HLA-G, ASNS, CALU, PDLIM5, PLA2G4A, BAZ2A

Column: 41598_2020_66556_MOESM11_ESM.xlsx-Supplementary_Table_10-KLF4
Caption: Supplementary Table 10
Genes (35): HIF1A, BCL2L1, ACTRT1, OR1N2, ADD3, DDX21, LAMP2, PIK3CB, CFP, FSHB, RPL39, SLC7A5, MT2A, FARP1, SYNPO, PRCP, IDH3A, IDH3G, NKX2-2, CKB, GPX4, NUPR1, TMEM176A, ACAA2, MEP1B, GTF2H5, RPL22, PRRX1, BPHL, EVX2, MT1E, ANG, GLRX, LBR, MAPK14

Column: 41598_2020_66556_MOESM11_ESM.xlsx-Supplementary_Table_10-CXCL11
Caption: Supplementary Table 10
Genes (35): KCNH2, RIPK1, PDLIM3, RHOF, FST, NOBOX, KRT37, LIFR, TMEM9B, SRI, IDUA, MAP4K1, RBL1, IL1R1, SRD5A3, C1QA, AHR, LGALS1, SCG3, LRRC8C, TCN2, ATP7A, NALF1, NBN, HNRNPA3, POLR3G, HPRT1, USP8, TNFRSF12A, EIF3J, ETFB, NLGN2, H4C7, AMFR, GNA15

Column: 41598_2020_66556_MOESM11_ESM.xlsx-Supplementary_Table_10-SAT1
Caption: Supplementary Table 10
Genes (36): FAM163A, PREB, HMGCS2, GFI1, NUMA1, DHRS2, TNNI3, METAP1, COL2A1, MT2A, EZH1, PTGS2, YWHAH, MINDY1, COX11, OR2A14, NMI, BOLA2, ABCE1, ACACA, OR1D5, CDKN2AIP, FMOD, ENTPD5, PTTG1, CCNE1, INPP4B, KLRK1, NCBP1, SDC3, GPX3, ECT2, RHOG, MGMT, GPR119, C3orf85

Column: 41598_2020_66556_MOESM11_ESM.xlsx-Supplementary_Table_10-CSF1
Caption: Supplementary Table 10
Genes (35): PTGER3, OR1E1, TNFRSF1A, RBMXL3, QDPR, ECHS1, SDC3, L3MBTL4, ALDOA, MAOA, PVALB, HDLBP, ID2, CD8B, ELOVL3, POM121, FOS, PARVA, RAD54L, FAM184A, ISCU, RPLP0, IL33, UPP1, RHOG, CASP3, GTF3C5, UBR7, CTSB, OR6B1, GPX4, PPT1, NXT1, IGFBP5, EPB41

Column: 41598_2020_66556_MOESM11_ESM.xlsx-Supplementary_Table_10-GPR183
Caption: Supplementary Table 10
Genes (34): COL5A1, PLEK, ABCE1, MCM2, ZNF365, GEM, FAM43B, KRT8, IL12RB2, OR1G1, MAFB, PRR27, F2, POLE4, PSMB2, TPBG, SH3BGRL2, PTP4A3, ITGB3, GPHN, CRAT, MPC2, RAPGEF6, PMPCA, TIPARP, TFF2, ACSM3, IGFBP4, ATG4A, EFNA5, TCHH, OR2F2, LAMP2, S100A9

Column: 41598_2020_66556_MOESM11_ESM.xlsx-Supplementary_Table_10-PMEPA1
Caption: Supplementary Table 10
Genes (34): ATP6V0B, PYCR1, OCM2, ADAMTS5, KIF22, SLC37A1, PIM1, MFHAS1, SSTR4, BDNF, PKP1, LTC4S, CDA, IL6, EPHA2, CLDN9, PRP4K, ELF4, APOC3, SACK1F, PLAUR, SNX9, ADAM7, PFKFB3, TUBG1, ITGB1, TDRD7, PSMD12, CYB5B, LCP1, EIF1AX, NPFFR2, SLC29A1, DMRT1

Column: 41598_2020_66556_MOESM11_ESM.xlsx-Supplementary_Table_10-PTPRE
Caption: Supplementary Table 10
Genes (34): YWHAE, GPX4, CSAD, D2HGDH, HSPA13, NGF, ANXA2, SLC24A3, HSPB8, SC5D, PLEC, HIF1A, OTUD6A, MYLK, B4GALT1, LY86, MYL4, CXCL1, ALYREF, UCK2, P2RY1, PHOX2B, COPZ2, SACK1G, SLC25A5, CTCF, TFF3, GAD1, ODF1, PCGF5, IFNAR1, AMH, JUN, ID1

Column: 41598_2020_66556_MOESM11_ESM.xlsx-Supplementary_Table_10-TLR2
Caption: Supplementary Table 10
Genes (36): ARID4A, RPS4Y2, CALCR, STAU1, EGFR, FAR2, SSPN, BMP2, SNAI2, EIF4E3, VTN, USP11, FCGR2B, MRPL40, PGAM2, CFTR, ICOSLG, ACHE, TGFB1, PDCD1, F3, SPANXN3, DLST, MCM7, CNOT9, CA2, STC1, CANX, RNF19A, OPRM1, IFITM3, FOXC1, ADSL, GGH, MAPKAPK3, OR6A2

Column: 41598_2020_66556_MOESM11_ESM.xlsx-Supplementary_Table_10-CXCR7
Caption: Supplementary Table 10
Genes (35): FBLL1, RPN1, SIX6, TIMP3, EIF1AY, YWHAQ, RNASEL, TUBB, USP17L1, SUCLA2, CHRNG, NPR2, SFRP1, SERPINA3, ESRP2, SLC7A11, BTG2, VAMP8, ID2, ICOS, COX15, SCN8A, JAM3, DDX3Y, GAL, ARHGDIA, GBP2, SQOR, ICAM2, CUL1, KIF20A, GNAI2, SLC16A7, DDIT3, RASGRP1

Column: 41598_2020_66556_MOESM11_ESM.xlsx-Supplementary_Table_10-KLF10
Caption: Supplementary Table 10
Genes (36): CD274, ACTRT1, IFITM1, MTARC2, PKIA, CYB5A, FBXO41, REV3L, SLC11A2, SMC6, EMP1, NTRK3, PFKP, ATP2B1, ALCAM, ETFDH, PLOD3, SERTAD3, AURKA, GYS2, KCNE2, SDHA, CASP9, OR1D2, IP6K1, PRKCA, IGF1R, UPF1, ACOX2, PRKCG, ADGRG4, VDAC1, TOB1, OR2A42, RGS16, HSPA4

Column: 41598_2020_66556_MOESM11_ESM.xlsx-Supplementary_Table_10-MARCKS
Caption: Supplementary Table 10
Genes (32): EDF1, FBXO5, CD38, OTX2, IL6, DR1, XPNPEP1, CAV1, FHL2, FEV, KRT37, MFSD6, LTB, ZW10, SMARCC1, NAV2, SLC37A4, FDFT1, CTSS, ALAS1, CDH15, HRG, HOXB1, IRAK1, HNF4A, KCNJ2, DLD, ADIPOR1, NIBAN1, NBL1, RPS9, PPT1

Column: 41598_2020_66556_MOESM11_ESM.xlsx-Supplementary_Table_10-LAMB3
Caption: Supplementary Table 10
Genes (35): ASNS, KLHDC8A, KIT, PA2G4, S100A1, SLC25A4, ABCC5, OSTC, PLSCR1, TBK1, LHPP, SNRPD2, TYR, DNM1L, CXCR4, ENPP1, DNAJC1, USP12, FGF18, BMP15, SFN, ITIH5, PAX4, MTIF2, HDAC5, APLP1, MNAT1, GSDME, GPR119, NUSAP1, H4C7, ZBP1, FEZF2, SHC1, LY6E

Column: 41598_2020_66556_MOESM11_ESM.xlsx-Supplementary_Table_10-CEBPB
Caption: Supplementary Table 10
Genes (33): UPP1, FBLN2, SDHC, TPSAB1, CD302, CPE, EFNA3, SSRP1, PXN, PAX7, ANXA1, IL33R, DCUN1D1, BANK1, ATP6AP1, HNRNPU, CPT1A, MPZL2, SEC11A, SMC2, APBB2, OR1D5, OPN3, FKBP4, GZMA, IL18R1, FGF12, CNTFR, GNB2, TMED2, RBMXL3, IRF7, GLUL

Column: 41598_2020_66556_MOESM11_ESM.xlsx-Supplementary_Table_10-TRIP10
Caption: Supplementary Table 10
Genes (32): RBM14, AARS1, BCAT1, NASP, PIK3CD, BCAR1, CD55, CYP4A22, TOP2A, CP, STIP1, CLU, WNK4, ABHD2, GFUS, NAP1L1, HDDC2, OR1E1, ATL2, SLC25A20, IL10, IL5, MYO1C, SPARCL1, SLC22A6, CD81, TOR1B, ALDH1L1, ARF4, STX3, FGF3, MSX1

Column: 41598_2020_66556_MOESM11_ESM.xlsx-Supplementary_Table_10-F2RL1
Caption: Supplementary Table 10
Genes (34): KLF7, CD96, PSMB5, RAE1, RPA2, HSPA5, MUC17, ANP32E, RBCK1, NFASC, PTX3, DCAF10, ABCB1, MTRR, ADAM7, FGF5, OR1E2, PSMD3, AR, ACSL1, GABARAPL1, CD2AP, GPAT4, CBR1, EIF5, IFNGR1, ISG20, KCNA3, AURKA, NPHS1, LIF, DLC1, FGFR3, PDHA2

Column: 41598_2020_66556_MOESM11_ESM.xlsx-Supplementary_Table_10-KLF9
Caption: Supplementary Table 10
Genes (34): ASB11, SLC20A1, PDE4B, SQLE, APOE, AQP7, COL1A1, COX17, LPCAT3, SGK1, OR1G1, FZD8, PLIN2, SCGB1A1, YPEL5, PSMD13, MT1E, FGF8, PHOX2B, SLC39A6, AKAP13, RRM1, UMPS, PIK3R3, B3GNT3, USH1C, SSMEM1, HAS2, HMGB3, RPL36, CSK, GNB2, ENO2, CCN2

Column: 41598_2020_66556_MOESM11_ESM.xlsx-Supplementary_Table_10-LDLR
Caption: Supplementary Table 10
Genes (34): ORC6, SEC14L1, MRAS, TKT, MVP, DYRK2, CYP1A1, CSF2RA, CYB5R3, OR3A3, PGM1, DCBLD2, JUN, SDC3, HIF1A, FAM162A, FIBCD1, CDY2A, RPS4Y2, SF3A1, ISG20, EIF1B, GPX3, IPO7, MADD, IL18R1, SYT12, CHST3, CCDC106, DBP, SERPINB13, HDAC6, SLC12A4, ID2

Column: 41598_2020_66556_MOESM11_ESM.xlsx-Supplementary_Table_10-TGIF1
Caption: Supplementary Table 10
Genes (31): TMEM97, BTBD3, FERMT2, PLK1, PLA2G7, PRKACA, USP15, LAMP3, CCL2, RAD21, FNDC5, IL7, AK3, TOMM22, GALE, LDHC, SIRPA, TPD52, CDK4, LSM7, RNF19B, PDE4DIP, HAS2, AHNAK, PAX3, OTUD6A, PPP2R5B, EIF1AY, PRDX6, UQCRC1, CD44

Column: 41598_2020_66556_MOESM11_ESM.xlsx-Supplementary_Table_10-RNF19B
Caption: Supplementary Table 10
Genes (34): VPREB1, DKK1, SLC46A3, LXN, PRKCH, NUDT21, ERH, RIOK3, ACAT1, CAT, ICOSLG, POLE, GLRX, FOXB2, PNLIP, BATF, AGL, S100A12, GUCA1C, SLC67A1, OR2A42, VIP, LLGL1, BPGM, GRB7, CDK4, PRKCD, IL2RG, ARPP19, OR6A2, CDK5R1, MED24, BCAP31, ERP29

Column: 41598_2020_66556_MOESM11_ESM.xlsx-Supplementary_Table_10-DRAM1
Caption: Supplementary Table 10
Genes (32): DDX3Y, RBX1, B4GALNT2, PTGDS, CMTR1, H2AZ1, ERBB3, RPL14, SNAI2, BCL11B, MRPS11, TNFRSF8, OMD, MAPK13, STARD3, ICA1, SIDT2, PNLIPRP2, NPM1, DNMBP, FOXC2, RASAL2, FLNC, CD70, GRB2, CENPA, TSHB, STEAP3, ANKRD60, CDKN1A, COPS5, ATG4B

Column: 41598_2020_66556_MOESM11_ESM.xlsx-Supplementary_Table_10-B4GALT1
Caption: Supplementary Table 10
Genes (32): PARD6G, CANT1, PCNT, FOXJ2, PHEX, SUN5, GABARAPL2, SRSF6, DST, DLAT, ATP6V0C, PPARGC1A, RGS1, POU4F2, PITPNC1, ACTRT1, HOMER1, IL4R, BRMS1L, PSMB3, FOXD3, NEDD9, FABP5, IL10RA, HOXC10, MPP2, MARK2, CACNA1F, ETF1, AUTS2, SYNGR2, GAPDHS

Column: 41598_2020_66556_MOESM11_ESM.xlsx-Supplementary_Table_10-DNAJB4
Caption: Supplementary Table 10
Genes (32): MEST, PDK4, ALMS1, KRT37, SAT1, AKR1B10, GNGT2, GSK3B, SLC35D1, BCL2, DHCR24, RPS6KA5, GALM, B2M, CCL11, CTPS1, COL9A1, EREG, GMPR2, BIK, PRSS58, KRT13, CAV3, PTGR1, TCEA1, IFRD1, MRPL15, SLC31A1, SLC22A6, TPM4, FOXE1, SLC6A12

Column: 41598_2020_66556_MOESM11_ESM.xlsx-Supplementary_Table_10-CSF2
Caption: Supplementary Table 10
Genes (32): P2RX6, PRELID3B, GAD2, MUC17, JAK1, RIOK3, GCNT2, TPRKB, RAD50, PPP1R3A, KRT15, NCBP2, DCN, RIPK2, DEFB129, AQP9, ADRM1, NRXN2, CUL4A, SQSTM1, TIMM10, GPR119, VEZF1, CYB5A, PDCD4, DCTN4, FOXE3, NUP205, BHLHE40, NME1, POU2F1, DOCK4

Column: 41598_2020_66556_MOESM11_ESM.xlsx-Supplementary_Table_10-PDE4B
Caption: Supplementary Table 10
Genes (33): KPTN, GJA1, MAP3K20, HAX1, PTPRD, COX17, DCANP1, PTPRG, SLC7A1, RTN3, KRT15, MMP12, RBMXL3, EPHA2, SORD, FOXF1, LDHA, EOMES, FLNA, CD69, CDY2A, EPHB2, CYP4F11, KCNMB2, HAS1, LPIN2, PPP1R3C, BCL2L2, TRA2B, TOB1, PPP3R2, RRP8, GLO1

Column: 41598_2020_66556_MOESM11_ESM.xlsx-Supplementary_Table_10-SNN
Caption: Supplementary Table 10
Genes (30): KLHL24, NDUFAB1, COG2, CSE1L, SLC7A2, LARGE1, CHUK, ECI1, PC, SERPINE1, PMP22, SLC30A3, GPR65, PRB1, IL4I1, MAPK8IP2, KCNK5, CMPK2, KCNIP3, DST, PAX4, MYD88, PHGDH, NOP2, FEZ1, FSTL4, IL1A, FBXO4, PSMB10, FOXN3

Column: 41598_2020_66556_MOESM11_ESM.xlsx-Supplementary_Table_10-PLEK
Caption: Supplementary Table 10
Genes (32): LAD1, SCARB1, FAS, MXD1, BTG2, SLC17A2, PAICS, G3BP2, KIFAP3, HMGA1, GMPS, IGFBP4, CCNO, CROT, CPE, CUL1, PRKACG, PTRH2, FDX1, CDK2, ACHE, MRPL11, PMM1, IL13RA1, LPIN1, ADAM7, FZD10, RHOF, ERBB2, PSMA2, ANKRD60, TP53INP2

Column: 41598_2020_66556_MOESM11_ESM.xlsx-Supplementary_Table_10-STAT5A
Caption: Supplementary Table 10
Genes (31): ACOX1, STAG1, PIM1, PPP4R2, OR14I1, TPD52L1, DNAJA1, TUBB2B, PDHA1, GABBR2, XRCC3, ONECUT1, RHOH, FXN, COPA, CDH13, SS18, MPZL2, NOL3, SPINT3, SDHC, RRP9, TIMP2, SLC25A1, SUN5, AXL, BMP1, NHP2, GPR3, EIF3D, CDR2

Column: 41598_2020_66556_MOESM11_ESM.xlsx-Supplementary_Table_10-DENND5A
Caption: Supplementary Table 10
Genes (31): ANKH, MRPS12, CCND3, CLDN3, GART, MEFV, PRM1, CDC6, OR5K2, EEF1E1, RAP1GDS1, GRID2, ACTL7B, ARHGAP29, TBC1D30, NQO1, SDC2, MMP2, GABRA4, TRAIP, MMP8, SAMM50, LUC7L3, IGSF6, IFI30, DAP3, RFC4, LRP1, CLNS1A, NOD1, CXCL14

Column: 41598_2020_66556_MOESM11_ESM.xlsx-Supplementary_Table_10-CCND1
Caption: Supplementary Table 10
Genes (32): LTA4H, FCER1G, COX10, AGRN, SCUBE2, PRNP, SEC14L2, TCL1A, PVR, GABRA5, PPM1D, CEL, F2R, CFH, DPYD, SLC25A38, ICAM5, HPRT1, PRMT5, RASAL2, CA2, PHOX2B, CBR4, GM2A, ACTL7A, CASP6, ARL4A, TRIM28, MYO1E, PRM2, ITGA2, DEFB129

Column: 41598_2020_66556_MOESM11_ESM.xlsx-Supplementary_Table_10-DDX58
Caption: Supplementary Table 10
Genes (31): TENT5C, CUL5, TACR3, VWF, SDF2L1, DCANP1, CXCL10, FLNA, RSL1D1, TAPBP, CCNB2, CLN6, RHOT1, BLVRA, GABRD, PSG1, EIF1AY, NEFH, CDC20, RPS12, DOCK2, IL13, CCL24, NME1, PLAG1, PSEN2, PGD, RBSN, SNCG, VHL, ENDOD1

Column: 41598_2020_66556_MOESM11_ESM.xlsx-Supplementary_Table_10-SPHK1
Caption: Supplementary Table 10
Genes (31): MYH9, EPS8L2, PAK1, PDE4B, PSG2, FBXO34, ANXA5, SLC25A28, FOXO3, GAL, DAPK2, ACAA1, TAP1, PIF1, PKP1, HR, PDCD4, GPRC5B, FKBP2, AMD1, SNX14, ABCC3, IL6ST, SERINC1, OR2A42, SRSF2, ADAM30, HNRNPC, MFAP5, TXN, DDX39A

Column: 41598_2020_66556_MOESM11_ESM.xlsx-Supplementary_Table_10-CD80
Caption: Supplementary Table 10
Genes (30): SCARB1, HNRNPU, XPO1, BACH1, ACADSB, PTPN1, COQ9, RABGAP1L, IRF6, GATA4, FDXR, PDGFB, BMPR1B, GINS2, RASA2, PAM, SMOX, CD209, COPS5, CTSV, DARS1, PTHLH, IRS4, PSG3, RDH11, LCP2, SSX3, MARCKS, LSP1, TM4SF1

Column: 41598_2020_66556_MOESM11_ESM.xlsx-Supplementary_Table_10-TNFAIP8
Caption: Supplementary Table 10
Genes (31): XRCC6, B3GALT6, NCOR2, WIZ, GATA5, TTPA, PSG6, NEDD9, TNFAIP3, TGFBR3, HNRNPD, BLCAP, SLC17A2, GCA, PDPN, CXCR4, RDH11, IL12B, NR3C1, VCAM1, IRF7, IL10RA, CAPN5, MALL, GPX4, LDHB, SLC6A8, TRIM29, APLP2, PBK, SLC6A5

Column: 41598_2020_66556_MOESM11_ESM.xlsx-Supplementary_Table_10-CCNL1
Caption: Supplementary Table 10
Genes (31): DHX16, ENO2, PKP2, SOD1, MLLT11, PMS2, REEP1, ACVR2A, SLC22A6, SMC1A, AQP3, ORC5, MAP6, MRPS30, RHOD, STRN, IRF7, EHD1, MKNK2, ETF1, CCK, PSG7, SFRP4, HES6, SLC25A3, EPHA5, SLC2A5, UNC13B, CACNG3, SSPN, GBX1

Column: 41598_2020_66556_MOESM11_ESM.xlsx-Supplementary_Table_10-FUT4
Caption: Supplementary Table 10
Genes (29): LGALS1, ACTG2, CXCR3, TRIM58, EIF4A2, PRG3, GDF7, PTCD3, MRPL9, PSG11, ACTN4, SAP30, ST6GAL1, TNFSF10, GCNT2, GCLC, PRSS3, ASF1A, ATP1B1, NUP93, ASB11, CD82, MET, SOX10, SRPX, LAMC2, ABCB6, CCNA1, INPP5F

Column: 41598_2020_66556_MOESM11_ESM.xlsx-Supplementary_Table_10-CCRL2
Caption: Supplementary Table 10
Genes (29): PPIF, SPRED2, TCEA1, GDNF, MAN1A1, RACK1, EXOSC8, RGS4, SH2B1, PIGR, EFNA1, POLE3, SNN, PHLDB1, GUCY2D, ASZ1, DCN, BDH2, PRKCB, ATP2A2, CDY2A, NEGR1, LARGE1, KATNA1, SPINT3, COL4A2, MTHFD2, LMO2, PKD2

Column: 41598_2020_66556_MOESM11_ESM.xlsx-Supplementary_Table_10-SPSB1
Caption: Supplementary Table 10
Genes (27): CDKN1A, CACNG1, VWA5A, POLD2, CDH6, PICALM, NF1, SLC31A2, SLC2A8, ST14, MLH1, CXCL9, MYBPC3, SELL, SLC25A12, HNRNPD, GFRA3, ENPP2, CSRP1, MAP2K3, AVPR1A, IGFBP1, DHRS3, CLIP2, GLRX, ACTL7A, GMPPA

Column: 41598_2020_66556_MOESM11_ESM.xlsx-Supplementary_Table_10-TSC22D1
Caption: Supplementary Table 10
Genes (28): ADAM23, IRF4, SPHK2, TIMM50, GJB6, PSMB8, H2AZ1, ITIH4, PTPN6, ITGA7, CDC42, ACKR3, NUP107, BPNT1, SERPINC1, HSPB8, SAT1, TCHH, FDFT1, FZD5, OR52I2, ANKRD60, HSPD1, POLA2, PIK3R5, RFPL1, NCOA4, PLXNB1

Column: 41598_2020_66556_MOESM11_ESM.xlsx-Supplementary_Table_10-B4GALT5
Caption: Supplementary Table 10
Genes (28): AIFM1, IGFBP2, SPTAN1, NCF4, ORC2, SYTL2, HDAC3, ANG, ADAM30, PROS1, PLCG1, HIRA, GLDC, NFKB1, SERPINC1, F13A1, CDCP1, MRPL34, NT5E, NDC80, ITGA5, GAB2, PAM, RHAG, SUN5, AIMP2, PRKAR2B, GDE1

Column: 41598_2020_66556_MOESM11_ESM.xlsx-Supplementary_Table_10-SIK1
Caption: Supplementary Table 10
Genes (26): DPYSL3, NOP56, BATF2, SGMS2, ISCA1, ANG, CCNK, OR10A5, TP53, UNC119, RORA, CAPN9, GNB4, NRP1, TPST1, RPS6KA2, MCM4, TLK1, SORBS3, GPR87, KCNH2, HIF1A, UBE2D1, TGFBI, CCNG2, SLC6A9

Column: 41598_2020_66556_MOESM11_ESM.xlsx-Supplementary_Table_10-CLCF1
Caption: Supplementary Table 10
Genes (26): PPIB, APOBEC3F, NNT, LIF, SOX9, HLA-B, GRB10, DCN, KLF10, PPP1R15A, COCH, RHBDF2, TAOK2, HSPA4L, CERCAM, MARCO, TCF7L1, GAL3ST1, PPP1R15B, LEAP2, DEFB129, PRDX3, SYNCRIP, TFRC, MRPL35, PC

Column: 41598_2020_66556_MOESM11_ESM.xlsx-Supplementary_Table_10-NFE2L2
Caption: Supplementary Table 10
Genes (27): MDH2, HES1, NFS1, MRPS18B, SCD, GATA3, TLE3, SIAH2, NRTN, TFPI2, TGFB2, CCR1, TGM2, USO1, CSF1, CD14, RPE65, IDH1, NUDT15, ARHGEF12, TBCD, ALDH7A1, LATS2, HMGA1, DCANP1, GRIA2, JUP

Column: 41598_2020_66556_MOESM11_ESM.xlsx-Supplementary_Table_10-FOSB
Caption: Supplementary Table 10
Genes (26): IRF5, FKBP5, GRID1, SGCG, TGFA, CAPZB, SMPX, MBL2, PGRMC1, PPP2R5B, ADGRL4, IKBKG, GNAO1, DUSP5, NFKBIB, PSIP1, PLAC8, RPS4Y1, NUCLEOLIN, SERPINA1, EPRS1, HSPA9, ABCA1, NT5E, F2RL2, EIF2AK2

Column: 41598_2020_66556_MOESM11_ESM.xlsx-Supplementary_Table_10-PER1
Caption: Supplementary Table 10
Genes (26): KPNA2, MRPL15, IDH1, GRID2IP, RAD23B, SLAMF7, ISCU, DOCK2, STC2, CASP3, ITGB3, C3, ZNF277, SLC2A1, UCK2, TNNC1, ROS1, CLEC3A, UNG, DSC3, FBP1, COX7B, LYPD3, CYP17A1, DEGS1, DDX39A

Column: 41598_2020_66556_MOESM11_ESM.xlsx-Supplementary_Table_10-NFAT5
Caption: Supplementary Table 10
Genes (26): USP16, GOT1L1, AMFR, TPD52, HSP90AB1, CA2, CFD, EPB41L3, PYGL, LDHB, GTF2H1, E2F2, HMGCS2, MYLK, ATP2C1, TPST2, PNMT, ACTB, PDLIM4, SLC17A2, CTTN, GRIN2C, SNRPB, ARPP19, MRPS15, ISOC1

Column: 41598_2020_66556_MOESM11_ESM.xlsx-Supplementary_Table_10-ATP2B1
Caption: Supplementary Table 10
Genes (26): AKT1, PCSK1N, GRIN3B, CDKN1B, SMC4, RB1, NADSYN1, RPA1, PHKG1, TNNI1, EGF, IFITM3, UCP2, TUBG1, TOMM70, GLYAT, SYNPO, COX8A, CP, P2RY14, RPL34, CTHRC1, NDUFV3, NDP, ALDH3A2, SERTAD1

Column: 41598_2020_66556_MOESM11_ESM.xlsx-Supplementary_Table_10-IL12B
Caption: Supplementary Table 10
Genes (27): RIPK2, SYNJ1, TCIRG1, HMGN2, BTG2, PPP2R2C, STAT3, DHRS7B, FGF13, BAG1, HSP90B1, ARG2, SRPK1, GRIP1, UMPS, PSEN1, MYH9, PPP1R17, SCN10A, INHBB, NDST3, ECM2, ARFGEF1, MTHFD2, FUCA1, CD9, MX1

Column: 41598_2020_66556_MOESM11_ESM.xlsx-Supplementary_Table_10-IL6ST
Caption: Supplementary Table 10
Genes (28): ACTL7B, MSR1, HRAS, OR52I2, NCOA3, MAD2L1, ERO1A, WEE1, IFNG, HNF4A, GRM1, LIPA, SRSF10, HUWE1, ISCU, PLVAP, IDH2, CNGA2, TUBA4A, RXRA, ABLIM1, FN3K, CRLF1, BHLHE40, PPP2CB, CDKN1C, MIGA2, IKBKB

Column: 41598_2020_66556_MOESM11_ESM.xlsx-Supplementary_Table_10-SLC16A6
Caption: Supplementary Table 10
Genes (27): POLR2F, PTGIS, ADAM17, MMP9, CALB2, AREG, COL6A1, GRP, LMNB1, MGLL, SORD, PCSK9, APP, SNRPD1, GRHPR, ABCG2, PSMC4, GCNT1, ACTL7A, REG1A, DHX15, NR6A1, SEMG2, HLA-A, PRDX4, PTPRE, GSR

Column: 41598_2020_66556_MOESM11_ESM.xlsx-Supplementary_Table_10-ABCA1
Caption: Supplementary Table 10
Genes (27): ITSN1, SI, DGKG, IL6, FASN, SOCS5, IL15, MDK, DAAM1, AVL9, MAPRE3, GSX2, NQO2, PITPNB, F2R, ACTC1, RNF144B, KRTAP20-4, ABCB1, ABI1, MCM4, TPBG, PHF5A, TNFRSF11B, PCK1, CCL25, CASP8AP2

Column: 41598_2020_66556_MOESM11_ESM.xlsx-Supplementary_Table_10-HES1
Caption: Supplementary Table 10
Genes (28): PEMT, PKD1, ADAM30, GNG2, AGPAT4, SMARCC1, NDUFC2, TGFBI, GZMA, CLCA2, FASTKD4, CHPT1, EPRS1, IRF8, RSAD2, SLC2A2, PCDH7, OR10A5, OCEL1, ALDH3B1, RNH1, ROCK1, HBQ1, INHA, DHCR7, MCM7, RPS5, ADAMDEC1

Column: 41598_2020_66556_MOESM11_ESM.xlsx-Supplementary_Table_10-BCL6
Caption: Supplementary Table 10
Genes (26): CGRRF1, GALK2, IRF8, MRPS22, CEP192, SHMT1, RREB1, SRD5A1, SLC12A2, MYBBP1A, PTGER3, ADRA2C, CDK8, CCT7, ACO2, SH3BGR, TAP2, HKDC1, IFNAR2, SLC10A2, HSPA5, SPHK1, GAS1, CCDC28A, HBZ, ME1

Column: 41598_2020_66556_MOESM11_ESM.xlsx-Supplementary_Table_10-IRS2
Caption: Supplementary Table 10
Genes (26): BUB1, FYB1, IL18RAP, CMBL, NDST2, CTH, CD74, GMPS, NOTCH2, LONP1, NOTCH1, SLC13A1, MAP7, BARD1, HDGF, PRSS2, POR, CSRNP2, ELOVL5, PRPS1, EIF4G3, GMFB, HCRTR1, GUCY1B1, RABEP1, TUBG1

Column: 41598_2020_66556_MOESM11_ESM.xlsx-Supplementary_Table_10-SLC2A3
Caption: Supplementary Table 10
Genes (26): RAPGEF6, DYNLT3, AMIGO1, IL7R, HES5, RTP4, ATP6V0E1, NEDD4L, SCG3, AHCY, TNPO2, ABI1, RPS6, GEMIN4, SLC17A1, TSC2, UBC, HTR1B, KLF4, DIAPH3, CADM1, ACP5, MTHFD2L, KIF2A, ACVR1B, NMT1

Column: 41598_2020_66556_MOESM11_ESM.xlsx-Supplementary_Table_10-CEBPD
Caption: Supplementary Table 10
Genes (26): ABLIM1, SNRPB2, CASP4, PPP4C, RBM4, RAF1, PLEKHG2, TPBG, NUP153, PHYH, PTGES3, FGF16, PPIF, BMP2, SPAM1, CACNA1H, CD276, ADIPOR2, CCL7, SLC10A3, ATP5PO, SMAD3, HHIPL1, PRAF2, OXTR, TGFB1

Column: 41598_2020_66556_MOESM11_ESM.xlsx-Supplementary_Table_10-IL23A
Caption: Supplementary Table 10
Genes (25): IL2RB, CCL5, GSTO1, MPC1, FDPS, ALDH6A1, FAS, ANKZF1, RICTOR, F10, SCG2, BPGM, SOX3, HMX1, PRDX3, CHST2, TENM2, XPNPEP1, GPX2, MAP3K20, PSMC4, PSMC3IP, SNX10, GAMT, NUFIP1

Column: 41598_2020_66556_MOESM11_ESM.xlsx-Supplementary_Table_10-SMAD3
Caption: Supplementary Table 10
Genes (26): IL6, XRCC6, METTL3, CIRSR, CTSH, KRT17, SAP30, ENG, BRCA1, CDC25A, CXCL6, TWSG1, SLC24A3, HOXC10, CDC20, HSPA8, BCL2L11, CAMK2B, TAT, OGFR, CDKAL1, DBT, SPRR2B, NLGN3, ITGB3, GPI

Column: 41598_2020_66556_MOESM11_ESM.xlsx-Supplementary_Table_10-TAP1
Caption: Supplementary Table 10
Genes (25): DYNC1H1, KIF1B, F8, RBM5, ARL4A, PLK4, NDUFS3, TM7SF3, TUFM, RBCK1, SPRR2G, FGR, EPHB3, HOXC12, CDC42SE2, SKAP2, MMP1, GFPT2, G3BP1, RAB17, SLC6A6, SHOX2, AFG3L2, PDAP1, PNN

Column: 41598_2020_66556_MOESM11_ESM.xlsx-Supplementary_Table_10-MSC
Caption: Supplementary Table 10
Genes (25): HSD17B10, PLAGL1, APOA4, MAST4, NKIRAS1, IL18RAP, SELE, TNFAIP3, RRP9, SRI, JUP, GADD45B, MAP3K1, PLAU, RRAS, NKX2-6, HTRA2, ELF3, HUS1, HOXC9, STARD4, ZBTB16, FSCN1, SGK1, COX6C

Column: 41598_2020_66556_MOESM11_ESM.xlsx-Supplementary_Table_10-IFIH1
Caption: Supplementary Table 10
Genes (26): BUB1, ACP1, ARHGEF7, IGSF3, APP, CASP7, NOD2, MRPL3, ST14, HOXD11, RIBC2, CAP1, KCNK5, SSX2, APLP1, RPE, LDHC, LYSMD2, RAB34, PTPN14, CAPG, DMD, IL6, GNG11, CDC45, RBBP7

Column: 41598_2020_66556_MOESM11_ESM.xlsx-Supplementary_Table_10-IL15RA
Caption: Supplementary Table 10
Genes (26): DYNLL2, CAP2, PRDX3, MEIS1, ELF1, AKAP10, B4GALT4, ARPC5L, NCOR2, SSX4, PTCD2, APLNR, CXCL13, SKIL, PDS5B, TSPYL2, CIDEA, C5AR1, HOXD12, CSF2RB, PALM2AKAP2, EXOC4, AKAP12, MBL2, BTRC, TYMS

Column: 41598_2020_66556_MOESM11_ESM.xlsx-Supplementary_Table_10-TNIP2
Caption: Supplementary Table 10
Genes (27): ST3GAL5, RPS6KA2, TES, HOXD4, EMP3, NGB, ACTA1, ITGB4, MGST3, ERAP2, PLPP1, HNRNPU, MAP3K1, NOP56, TGFB2, UQCRQ, ILF2, MXRA5, CAPG, MOCS2, OR52I2, MYO1E, PGLS, SGCZ, SLC3A2, DEPDC1, GPI

Column: 41598_2020_66556_MOESM11_ESM.xlsx-Supplementary_Table_10-BCL3
Caption: Supplementary Table 10
Genes (26): SLC66A2, NMU, VCPIP1, CLEC5A, SULT2A1, CBL, HTRA2, C1R, TIAL1, ASB7, SOD3, RRAGD, MXD3, SRSF2, S100A4, EIF5A, HOXD8, SPRY4, FOXC2, PEX14, BIN1, KIF5A, EIF2S2, ISG20L2, VDAC3, ENPEP

Column: 41598_2020_66556_MOESM11_ESM.xlsx-Supplementary_Table_10-PANX1
Caption: Supplementary Table 10
Genes (26): IMPDH2, CASP3, HSPA1A, CD9, BCL6, MYO15A, LDLRAP1, CXCR4, NOTCH2, TBXT, HOXD9, MT2A, IER3, HSD17B2, SCN9A, RPS3A, NTM, PPP1R8, FOXO4, GLS2, LALBA, IL6ST, TACR3, SDCBP, TH, BCKDHA

Column: 41598_2020_66556_MOESM11_ESM.xlsx-Supplementary_Table_10-FJX1
Caption: Supplementary Table 10
Genes (27): LRPPRC, SERPINA7, SYNGR1, SLC4A4, ENO2, RNASEH2A, SHE, EFS, GSPT1, COL5A1, RAF1, OR10A5, ANGPTL3, GALNT1, CCND3, LRP10, SF3B3, NUP98, VAV2, NIN, CMKLR1, COX6A1, RFC1, ATP2A2, SLC5A5, HS3ST2, ALDH9A1

Column: 41598_2020_66556_MOESM11_ESM.xlsx-Supplementary_Table_10-EDN1
Caption: Supplementary Table 10
Genes (25): ST8SIA4, FAS, AKT3, KRT5, NEK7, HS3ST6, PDCD2L, RETSAT, MEP1A, PDLIM5, NOP16, CHST8, NOTCH4, EWSR1, GGA2, DLD, NFKBIA, DNAJB9, IKZF1, PFKM, SH3BP5, PC, GPC1, PRMT2, CDKN2A

Column: 41598_2020_66556_MOESM11_ESM.xlsx-Supplementary_Table_10-EIF1
Caption: Supplementary Table 10
Genes (26): BDNF, MAP4K3, NHLH2, NKX2-1, HDLBP, MERTK, CCL13, WDR33, TST, SELENOS, TMT1B, HSD11B2, AK2, COL6A2, PDLIM5, SRSF7, ARL2BP, ZNF112, RHOT2, HMBS, KIF5B, ALDH3B1, SYMPK, CCND3, ADRA2B, ECH1

Column: 41598_2020_66556_MOESM11_ESM.xlsx-Supplementary_Table_10-BMP2
Caption: Supplementary Table 10
Genes (26): TFAP2B, RIT1, RPL3L, GNL3, BAIAP2, CIT, GCLC, HTR6, ST8SIA4, ENDOD1, DTNA, ANGPT1, RHOT2, CEBPB, MTF2, SORBS2, THSD4, LRIG1, LTA, MYCN, TNP1, STX4, ADAM12, CYP2E1, HACL2, TOP2A

Column: 41598_2020_66556_MOESM11_ESM.xlsx-Supplementary_Table_10-DUSP4
Caption: Supplementary Table 10
Genes (26): TSHB, SWAP70, SKAP2, P4HA2, NCAN, PECAM1, KIFC3, PVR, VPS50, EXOSC7, FCER1G, XCL1, HTR7, CDC42EP1, RETSAT, E2F4, UBQLN1, LY75, CKB, BAX, BCAT1, ING3, CLIC3, HNF4A, PIK3R5, FKBP4

Column: 41598_2020_66556_MOESM11_ESM.xlsx-Supplementary_Table_10-PDLIM5
Caption: Supplementary Table 10
Genes (26): STAB1, SOD1, STIP1, TTR, MRPL23, ATOH8, TGM2, BCL3, HTATIP2, PECAM1, NDUFB7, NXT1, CD80, MTRF1, CXCL12, SPARC, IRAG2, SLC39A8, LGALS3, VCL, JPT1, LTF, IGSF21, MADCAM1, TAPBP, IL2RB

Column: 41598_2020_66556_MOESM11_ESM.xlsx-Supplementary_Table_10-ICOSLG
Caption: Supplementary Table 10
Genes (25): MED24, SLC1A5, SPDEF, NAV2, PDGFRB, SLC19A1, VAMP5, GLUD1, ITGA9, DAPP1, ATP4A, CCSER2, IHH, H1-2, SLC7A11, POP7, CLIP1, RAD23B, IRF1, TNFAIP3, DUSP2, PURA, NOS2, RABGAP1L, ETS1

Column: 41598_2020_66556_MOESM11_ESM.xlsx-Supplementary_Table_10-GFPT2
Caption: Supplementary Table 10
Genes (25): SUPV3L1, ICAM4, IL36R, CDH13, AK3, MEIS2, SLIT2, RRP12, CD86, SYNCRIP, RPS10, SNAP91, ABCF2, STK38L, KHNYN, DNTTIP2, TGM2, RPL9, IL18BP, HOXB9, PTPN6, ABCB8, IRF8, ARPP21, SLN

Column: 41598_2020_66556_MOESM11_ESM.xlsx-Supplementary_Table_10-KLF2
Caption: Supplementary Table 10
Genes (26): SLC66A3, P2RX4, PNP, EVI5, MBOAT2, NOTCH2, TRO, NINJ1, PHB1, ZNFX1, EIF2S1, ITIH1, ATP2B4, BCAT1, GRPEL1, INSRR, XYLT2, WWTR1, SERPINB2, NFYC, SELENBP1, PAFAH1B1, MXD4, ADCY1, UGT2B10, YWHAE

Column: 41598_2020_66556_MOESM11_ESM.xlsx-Supplementary_Table_10-TNC
Caption: Supplementary Table 10
Genes (26): DHCR7, RAPGEF5, TLX1, TFPI2, IRF5, AGER, ATP6V0A1, ARTN, CLDN5, WRN, ST6GALNAC2, AP4B1, SEC61A1, ARID5B, POR, PDP1, ABI1, LYAR, FOSL2, UMOD, CD36, DDX21, IL9, ATP5MC1, TNFRSF1B, COLGALT1

Column: 41598_2020_66556_MOESM11_ESM.xlsx-Supplementary_Table_10-SERPINB8
Caption: Supplementary Table 10
Genes (26): UTY, HMOX1, CX3CL1, EFHD1, PFKL, IL27RA, GPNMB, CYC1, CEP72, H2AZ2, SULT2B1, APOL6, PAN2, PPIA, ETV4, ACSM1, PIK3CG, ALDH6A1, ADD3, UCP2, MPZL1, ADCY9, CAST, GPX7, IRF8, MICB

Column: 41598_2020_66556_MOESM11_ESM.xlsx-Supplementary_Table_10-MXD1
Caption: Supplementary Table 10
Genes (25): CHST4, DYNLT3, ODF2, S100A13, TGFB3, IRX1, STAT4, P2RY4, UQCR11, DYRK3, WASL, ITIH1, CCT6A, APOD, TPH1, SPC24, TYR, SLC28A2, CD86, WIPF1, RAD9A, CSNK1D, OAT, PABPC1, AKAP1
